Paper: PMC8145924
Source: Rummagene, which extracts columns of genes from supplementary tables. Genes are given as human symbols even where the study used another organism, and not in the table's order.

Column: cells-10-01051.nxml--Molecular_Partner
Caption: particular, we described the main molecular partners of WWOX involved in these molecular functions (**Table 1**)  Main protein partners involved in the anticarcinogenic molecular functions of WWOX (nd: not defined, P: proline, Y: tyrosine, S: serine, L: leucine, A: alanine, X: any amino acid)p53p73TRADDTRAF2CREBHyal-2SMAD4MEK1SMAD3Dvl-2BCL9-2JAK2STAT3AP-2γERBB4C-JUNRUNX2ATMBRCA1ITCHEZRINVOPP1TMEM207SEC23IPSCAMP3LITAF
Genes (20): SEC23IP, ATM, LITAF, CREB1, TRADD, TMEM207, ITCH, ARHGAP24, STAT3, JAK2, SMAD3, ERBB4, SMAD4, RUNX2, MAP2K1, TRAF2, BRCA1, VOPP1, BCL9L, SCAMP3
